Paper: PMC8377850
Gene lists read by software from the paper's tables and supplementary files (Rummagene). Names were converted to human gene symbols, whatever the organism studied; row order is not kept.

Column: 12943_2021_1398_MOESM13_ESM.xlsx-ceRNAnetwork_S8-geneID; 12943_2021_1398_MOESM13_ESM.xlsx-ceRNAnetwork_S8-geneName
Caption: [26] (Fig. 1A). By applying the criteria (fold change > 4, p.adjust < 0.05), 249**7**  Additional file 13: Table S7
Genes (6): ALG3, OVOL1, PAX9, PKP3, SACK1H, UGDH
